Paper: PMC8236385
Source: Rummagene, which extracts columns of genes from supplementary tables. Genes are given as human symbols even where the study used another organism, and not in the table's order.

Column: 253_2021_Article_11406.nxml--TLRs
Caption: recognize microorganisms and their non-specific and conserved components and metabolites after an infection (Table **1**)  TLRs identify various microbial components and metabolitesTLR1TLR2TLR2-TLR1TLR2-TLR6TLR3TLR4TLR5TLR6TLR7TLR8TLR9TLR10 (TLR2, TLR1) *
Genes (9): TLR1, TLR3, TLR6, TLR4, TLR9, TLR8, TLR5, TLR2, TLR7
